Paper: PMC3984774
Source: Rummagene, which extracts columns of genes from supplementary tables. Genes are given as human symbols even where the study used another organism, and not in the table's order.

Column: ABI2014-382452.nxml--Gene_symbol
Caption: on the KEGG database and Entrez Gene ID, we selected 9 genes shown in **Table 4**  List of gene symbols and annotations in human small cell lung cancer networkMYCP15CDK4/6CCND1MAXCKS1SKP2CCNE1E2F3
Genes (7): MAX CCND1 MYC SKP2 CKS1B E2F3 CCNE1
